Source: Rummagene, which extracts columns of genes from supplementary tables. Genes are given as human symbols even where the study used another organism, and not in the table's order.

Genes (17): FGF13 FGF10 FGF5 FGF14 FGF17 FGF7 FGF22 FGF6 FGF23 FGF8 FGF4 FGF9 FGF21 FGF20 FGF12 FGF16 FGF18
Column: CNS-29-1497.nxml--Function_manner
Caption: several studies have shown that neuroinflammation is regulated partly by FGF signaling, as FGF1, FGF**2**  Variety actions of FGFs in MSFGF1FGF2FGF8FGF9FGF21FGF23

Genes (6): FGF9 FGF21 FGF2 FGF23 FGF8 FGF1
Column: CNS-29-1497.nxml--FGFs
Caption: several studies have shown that neuroinflammation is regulated partly by FGF signaling, as FGF1, FGF**2**  Variety actions of FGFs in MSFGF1FGF2FGF8FGF9FGF21FGF23

Paper: PMC10173727
